Gene lists read by software from the paper's tables and supplementary files (Rummagene). Names were converted to human gene symbols, whatever the organism studied; row order is not kept.

Genes (200): ABCA7, ABL1, ACKR3, ADCYAP1, ADRA1A, AGER, ALKAL1, ALKAL2, ALOX15, ANGPT1, APELA, APOE, APP, ARHGAP8, ARRB1, ARRB2, ATP6AP1, BMP2, BMP4, BMPER, BRAF, C5AR1, C5AR2, CALCR, CASR, CAVIN3, CCL1, CCL11, CCL13, CCL14, CCL15, CCL16, CCL17, CCL18, CCL19, CCL2, CCL20, CCL21, CCL22, CCL23, CCL24, CCL25, CCL26, CCL3, CCL3L1, CCL3L3, CCL4, CCL5, CCL7, CCL8, CCN2, CCR1, CCR7, CD36, CD4, CD44, CD74, CFLAR, CHI3L1, CHRNA7, CIB1, CRKL, CSF1R, CX3CL1, DDT, DNAJC27, DRD2, DSTYK, EGFR, EPO, ERBB4, F2R, F2RL1, FBXW7, FFAR4, FGA, FGB, FGF10, FGF18, FGF19, FGF2, FGF20, FGF21, FGF23, FGF4, FGF8, FGFR2, FGFR3, FGFR4, FGG, FLT1, FLT3, FLT4, FPR2, FSHR, GAREM1, GAS6, GCG, GCNT2, GLIPR2, GNAI2, GPER1, GPNMB, GPR183, GPR55, HAND2, HAVCR2, HCRTR1, HMGB1, HMGB4, HMGCR, HRAS, HTR2A, HTR2B, HTR2C, ICAM1, IL26, JUN, KARS1, KDR, KIT, LGALS9, LRP1, MAP2K1, MAP2K7, MAP3K12, MAPK3, MARCO, MFHAS1, MIF, MT3, NDRG4, NECAB2, NELFE, NOD1, NOD2, NODAL, NOTCH1, NOTCH2, NOX4, NPNT, NPTN, NPY5R, NQO2, NRP1, NTRK1, OPRM1, P2RY1, P2RY6, PDE8A, PDGFA, PDGFB, PDGFC, PDGFD, PDGFRA, PDGFRB, PHB1, PHB2, PLA2G2A, PLA2G5, PRKCA, PRKCZ, PRKD2, PRXL2C, PTEN, PTK2B, PTPN11, PTPN22, PTPRC, PYCARD, RAMP3, RAP1A, RAP1B, RAPGEF1, RAPGEF2, RASGRP1, RIPK2, S100A7, SCIMP, SEMA7A, SERPINF2, SHC1, SLAMF1, SLC30A10, SPRY2, SRC, SSTR4, TEK, TGFB1, THPO, TIPE3, TIRAP, TLR4, TNF, TNFRSF11A, TNFSF11, TREM2, TRPV4, XCL1, XCL2
Column: Table_2.XLSX-Hoja1-Supplementary_Table_2_Public_gene_signatures_computed_to_infer_CTLA-4_activated_status_and_cell_proliferation
Caption: phosphorylated targets in the cytosol, and (3) Reactome AKT phosphorylated targets in the nucleus (**Supplementary Table 2**)  Click here for additional data file

Genes (26): BCL2, CCND1, DUSP3, DUSP4, DUSP6, DUSP7, ELK1, ETS1, MAPK1, MAPK11, MAPK14, MAPK3, MAPK7, MCL1, MEF2A, MEF2C, NFKB1, PPP2CA, PPP2CB, PPP2R1A, PPP2R1B, PPP2R5D, RPS6KA1, RPS6KA2, RPS6KA3, RPS6KA5
Column: Table_2.XLSX-Hoja1-Unnamed_1
Caption: phosphorylated targets in the cytosol, and (3) Reactome AKT phosphorylated targets in the nucleus (**Supplementary Table 2**)  Click here for additional data file

Genes (295): ABCA7, ABL1, ACKR3, ADCYAP1, ADIPOQ, ADRA1A, AGER, AGT, ALKAL1, ALKAL2, ALOX15, ANGPT1, APELA, APIP, APOE, APP, ARHGAP8, ARRB1, ARRB2, ATF3, ATP6AP1, AVP, BMP2, BMP4, BMPER, BRAF, BTN2A2, C1QL4, C5AR1, C5AR2, CALCR, CAMK2N1, CASR, CAVIN3, CCL1, CCL11, CCL13, CCL14, CCL15, CCL16, CCL17, CCL18, CCL19, CCL2, CCL20, CCL21, CCL22, CCL23, CCL24, CCL25, CCL26, CCL3, CCL3L1, CCL3L3, CCL4, CCL5, CCL7, CCL8, CCN1, CCN2, CCR1, CCR7, CD36, CD4, CD44, CD74, CEACAM1, CFLAR, CHI3L1, CHRNA10, CHRNA7, CHRNA9, CIB1, CNKSR3, CRKL, CRYBA1, CSF1R, CSK, CTSH, CX3CL1, DAB2IP, DDT, DLG1, DNAJC27, DRD2, DSTYK, DUSP1, DUSP10, DUSP26, DUSP3, DUSP4, DUSP6, EGF, EGFR, EIF3A, EMILIN1, EPHA2, EPHA7, EPHB1, EPHB2, EPO, ERBB2, ERBB4, ERRFI1, EZR, F2R, F2RL1, FBLN1, FBXW7, FFAR4, FGA, FGB, FGF10, FGF18, FGF19, FGF2, FGF20, FGF21, FGF23, FGF4, FGF8, FGFR2, FGFR3, FGFR4, FGG, FLCN, FLT1, FLT3, FLT4, FN1, FPR2, FRS2, FSHR, GAREM1, GAS6, GBP1, GCG, GCNT2, GLIPR2, GNAI2, GPER1, GPNMB, GPR183, GPR55, GSTP1, HAND2, HAVCR2, HCRTR1, HMGB1, HMGB4, HMGCR, HRAS, HTR2A, HTR2B, HTR2C, ICAM1, IGF1, IL1B, IL26, IQGAP3, ITGAV, ITGB1BP1, JUN, KARS1, KDR, KIT, KLF4, LGALS9, LIF, LMO3, LRP1, LYN, MAP2K1, MAP2K2, MAP2K7, MAP3K12, MAPK1, MAPK3, MARCO, MED1, MFHAS1, MIF, MISO1, MT3, MYC, NDRG2, NDRG4, NECAB2, NEK10, NELFE, NHERF1, NLRP12, NLRP6, NOD1, NOD2, NODAL, NOTCH1, NOTCH2, NOX4, NPNT, NPTN, NPY5R, NQO2, NRP1, NTRK1, OPRM1, OXTR, P2RY1, P2RY6, PDE8A, PDGFA, PDGFB, PDGFC, PDGFD, PDGFRA, PDGFRB, PHB1, PHB2, PIN1, PKHD1, PLA2G2A, PLA2G5, PRKCA, PRKCZ, PRKD2, PRMT5, PRXL2C, PSCA, PTEN, PTGER4, PTK2B, PTPN1, PTPN11, PTPN2, PTPN22, PTPN6, PTPRC, PTPRR, PYCARD, RAMP3, RANBP9, RAP1A, RAP1B, RAPGEF1, RAPGEF2, RASGRP1, RGS14, RIPK2, ROS1, RPS6KA6, RRAS, S100A7, SACK1D, SCIMP, SEMA6A, SEMA7A, SERPINF2, SHC1, SIRPA, SIRT3, SLAMF1, SLC30A10, SMAD4, SOX9, SPRED1, SPRY1, SPRY2, SPRY4, SRC, SSTR4, STYX, SULT1A3, SYK, SYNJ2BP, TBC1D10C, TEK, TGFB1, THPO, TIAM1, TIMP3, TIPE3, TIRAP, TLR4, TNF, TNFRSF11A, TNFSF11, TNIP1, TREM2, TRPV4, VRK3, WNK2, XCL1, XCL2, ZFP36L1, ZFP36L2
Column: Table_2.XLSX-Hoja1-Unnamed_2
Caption: phosphorylated targets in the cytosol, and (3) Reactome AKT phosphorylated targets in the nucleus (**Supplementary Table 2**)  Click here for additional data file

Genes (105): ACACA, ACTR2, ACTR3, ADCY2, AKT1, AKT1S1, AP2M1, ARF1, ARHGDIA, ARPC3, ATF1, CAB39, CAB39L, CALR, CAMK4, CDK1, CDK2, CDK4, CDKN1A, CDKN1B, CFL1, CLTC, CSNK2B, CXCR4, DAPP1, DDIT3, DUSP3, E2F1, ECSIT, EGFR, EIF4E, FASLG, FGF17, FGF22, FGF6, GNA14, GNGT1, GRB2, GRK2, GSK3B, HRAS, HSP90B1, IL2RG, IL4, IRAK4, ITPR2, LCK, MAP2K3, MAP2K6, MAP3K7, MAPK1, MAPK10, MAPK8, MAPK9, MAPKAP1, MKNK1, MKNK2, MYD88, NCK1, NFKBIB, NGF, NOD1, PAK4, PDK1, PFN1, PIK3R3, PIKFYVE, PIN1, PITX2, PLA2G12A, PLCB1, PLCG1, PPP1CA, PPP2R1B, PRKAA2, PRKAG1, PRKAR2A, PRKCB, PTEN, PTPN11, RAC1, RAF1, RALB, RIPK1, RIT1, RPS6KA1, RPS6KA3, RPTOR, SFN, SLA, SLC2A1, SMAD2, SQSTM1, STAT2, TBK1, THEM4, TIAM1, TNFRSF1A, TRAF2, TRIB3, TSC2, UBE2D3, UBE2N, VAV3, YWHAB
Column: Table_2.XLSX-Hoja1-Unnamed_3
Caption: phosphorylated targets in the cytosol, and (3) Reactome AKT phosphorylated targets in the nucleus (**Supplementary Table 2**)  Click here for additional data file

Genes (14): AKT1, AKT1S1, AKT2, AKT3, BAD, CASP9, CDKN1A, CDKN1B, CHUK, GSK3A, GSK3B, MDM2, MKRN1, TSC2
Column: Table_2.XLSX-Hoja1-Unnamed_4
Caption: phosphorylated targets in the cytosol, and (3) Reactome AKT phosphorylated targets in the nucleus (**Supplementary Table 2**)  Click here for additional data file

Genes (10): AKT1, AKT2, AKT3, CREB1, FOXO1, FOXO3, FOXO4, FOXO6, NR4A1, RPS6KB2
Column: Table_2.XLSX-Hoja1-Unnamed_5
Caption: phosphorylated targets in the cytosol, and (3) Reactome AKT phosphorylated targets in the nucleus (**Supplementary Table 2**)  Click here for additional data file

Genes (41): ANLN, ASPM, ATAD2, AURKA, BUB1, CCNB2, CDCA5, CDK1, CDKN3, CDT1, CENPA, CENPE, CENPF, CENPM, CENPU, EXO1, EZH2, H2AZ1, LCORL, MAD2L1, MKI67, MND1, MTFR2, MYBL2, NDC80, NEK2, NUF2, PBK, PCLAF, PRC1, RACGAP1, RAD51, RAD54L, RRM2, SPAG5, STMN1, TK1, TOP2A, TTK, TYMS, UBE2T
Column: Table_2.XLSX-Hoja1-Unnamed_6
Caption: phosphorylated targets in the cytosol, and (3) Reactome AKT phosphorylated targets in the nucleus (**Supplementary Table 2**)  Click here for additional data file

Paper: PMC7419680
